Source: Rummagene, which extracts columns of genes from supplementary tables. Genes are given as human symbols even where the study used another organism, and not in the table's order.

Genes (6): C2 C3 C4A C5 C6 C7
Column: asj-2023-0234.nxml-Table_1-Unnamed_0; asj-2023-0234.nxml-Table_2-Segment

Paper: PMC10910146
